Paper: PMC5595947
Source: Rummagene, which extracts columns of genes from supplementary tables. Genes are given as human symbols even where the study used another organism, and not in the table's order.

Column: BCP-83-2214-s001.docx-0-Enzyme; BCP-83-2214-s002.docx-0-Unnamed_0
Caption: and dextromethorphan O‐demethylation as described above. Additional details can be found in Supplementary Tables **S1**  Table S1 Summary of assay conditions to determine in vitro CYP enzyme activity in human liver microsomes  Click here for additional data file
Genes (8): CYP2C8 CYP1A2 CYP2A6 CYP2D6 CYP2B6 CYP2C9 CYP2C19 CYP3A4
